Source: Rummagene, which extracts columns of genes from supplementary tables. Genes are given as human symbols even where the study used another organism, and not in the table's order.

Genes (43): HBG2 ACTB ACTA1 PIGR ACTBL2 S100A9 HBB LTF TF POTEE A2M HBD IGK PRB2 AMY2A ACTG1 CST1 C6orf58 HBG1 HP CST5 POTEI ACTC1 VWA3B CD40LG ACTA2 PGD AMY1A B2M PRB1 JCHAIN AMY1B IGL AMY2B ACTG2 CST3 HBE1 PRR4 MUC7 AMY1C AZGP1 CSTB ENO1
Column: 1678-7757-jaos-33-e20250031.nxml-Table_2-Gene

Genes (25): LYZ ENO3 LPO IGLL5 ZG16B PFN1 GPI ALB SMR3B CA6 CRISP3 CST2 LCN1 KLK1 DMBT1 CST4 GAPDH DEFA3 S100A8 STATH APOA1 IGLL1 SERPINA1 PIP PPIA
Column: 1678-7757-jaos-33-e20250031.nxml-Table_3-Gene

Paper: PMC12176321
